Gene lists read by software from the paper's tables and supplementary files (Rummagene). Names were converted to human gene symbols, whatever the organism studied; row order is not kept.

Genes (132): ACTB, ACTG1, ACTN1, ACTN4, AKT1, AKT2, ARPIN, ATG7, AZU1, C3, C3AR1, C5AR1, CAMP, CARD11, CASP1, CAT, CCDC25, CCL2, CCL3, CCL4, CCL5, CD177, CD274, CD44, CEBPB, CFTR, CLEC4E, CLEC6A, CLEC7A, CSF3, CTSC, CTSG, CXCL1, CXCL2, CXCL8, CXCR4, CYBB, DEFA3, DNAJB1, DNASE1, ELANE, ENO1, ENTPD4, F2RL2, F3, FCAR, FCGR2B, FGL2, GPBAR1, GSDMD, H2AX, HIF1A, HMGB1, HRG, IL12A, IL17A, IL1B, IL33, IL33R, IL36RN, IL5, IL6, ILK, IRAK4, IRF1, ITGAM, ITGB1, ITGB2, KCNN3, KLF2, KRT10, LCP1, LDLR, LPAR3, LTF, LYZ, MAPK1, MAPK14, MAPK3, MAPK7, MCOLN3, MFN1, MFN2, MMP9, MNDA, MPO, MTOR, MYD88, MYH9, NFE2L2, NFIL3, NFKBIA, NLRP3, NOX4, OPA1, ORAI1, P2RX1, PADI4, PARVB, PF4, PIK3CA, PKM, PROCR, PRTN3, PTAFR, RIPK1, RIPK3, S100A12, S100A8, S100A9, S1PR2, SELP, SELPLG, SGK1, SIGLEC14, SOCS3, SPP1, SRC, STAT3, SUCNR1, SYK, TICAM1, TIMP1, TKT, TLR2, TLR4, TLR7, TLR8, TLR9, TNF, TNFAIP3, WASL
Column: Table1.docx-0-Gene_symbol

Genes (131): ACTB, ACTG1, ACTN1, ACTN4, AKT1, AKT2, ARPIN, ATG7, AZU1, C3, C3AR1, C5AR1, CAMP, CARD11, CASP1, CAT, CCDC25, CCL2, CCL3, CCL4, CCL5, CD177, CD274, CD44, CEBPB, CFTR, CLEC4E, CLEC6A, CLEC7A, CSF3, CTSC, CTSG, CXCL1, CXCL2, CXCL8, CXCR4, CYBB, DEFA3, DNAJB1, ELANE, ENO1, ENTPD4, F2RL2, F3, FCAR, FCGR2B, FGL2, GPBAR1, GSDMD, H2AX, HIF1A, HMGB1, HRG, IL12A, IL17A, IL1B, IL33, IL33R, IL36RN, IL5, IL6, ILK, IRAK4, IRF1, ITGAM, ITGB1, ITGB2, KCNN3, KLF2, KRT10, LCP1, LDLR, LPAR3, LTF, LYZ, MAPK1, MAPK14, MAPK3, MAPK7, MCOLN3, MFN1, MFN2, MMP9, MNDA, MPO, MTOR, MYD88, MYH9, NFE2L2, NFIL3, NFKBIA, NLRP3, NOX4, OPA1, ORAI1, P2RX1, PADI4, PARVB, PF4, PIK3CA, PKM, PROCR, PRTN3, PTAFR, RIPK1, RIPK3, S100A12, S100A8, S100A9, S1PR2, SELP, SELPLG, SGK1, SIGLEC14, SOCS3, SPP1, SRC, STAT3, SUCNR1, SYK, TICAM1, TIMP1, TKT, TLR2, TLR4, TLR7, TLR8, TLR9, TNF, TNFAIP3, WASL
Column: Table1.docx-0-Ensembl

Paper: PMC13812363
